Paper: PMC5100263
Source: Rummagene, which extracts columns of genes from supplementary tables. Genes are given as human symbols even where the study used another organism, and not in the table's order.

Column: 12864_2016_3167_MOESM5_ESM.xlsx-Sheet1-Locus
Genes (31): AKT3, BCAS3, CELF4, CNTLN, EHBP1, FOXP1, FOXP2, HAT1, HTATIP2, IGF1R, LRBA, LRPPRC, MPP7, NFIA, NFIB, NTM, PAX3, PAX7, POLA1, PPARGC1A, ROBO2, SLIT2, SORBS2, SOX5, SOX6, ST18, TCF4, TCF7L2, TLE4, ZEB2, ZFHX3

Column: 12864_2016_3167_MOESM4_ESM.xlsx-Sheet1-Gene
Genes (145): ADGRB3, AGBL4, AGPS, AK8, AKT3, ALPK1, ARHGAP15, AUTS2, BCAS3, BNC2, BTRC, CACNA2D3, CADPS, CAMKMT, CASZ1, CCDC171, CDIN1, CDON, CELF4, CHIC2, CLYBL, CNTLN, COG5, CYP7B1, DACH1, DACH2, DCDC1, DENND1A, DGKB, DLG2, DMRT1, EBF1, EBF3, EHBP1, ELAVL4, ELP4, EXOC6B, FAF1, FAM204A, FBXW4, FHIT, FOXP1, FOXP2, GMDS, HAT1, HDAC9, HOXA3, HPSE2, HTATIP2, IGF1R, INPP5A, IQCH, ITPRID1, KCTD15, LRBA, LRMDA, LRPPRC, LUC7L2, MAML2, MAP2K5, MAPKAP1, MDFIC, MECOM, MGMT, MIPOL1, MPP7, MRPS9, NBEA, NEK7, NFATC1, NFIA, NFIB, NLGN1, NPAS3, NR2E1, NRXN3, NSMCE2, NTM, OGA, OGT, OTP, PAX3, PAX7, PBX3, PDZRN4, PEX14, PKHD1, POLA1, PPARGC1A, PRDM1, PRDM16, PRDM8, PROX1, PRPF38B, PSMD14, QTMAN, RANBP17, RC3H2, ROBO2, RSRC1, RUNX1, RUNX1T1, SALL1, SALL3, SATB2, SDCCAG8, SFXN5, SHTN1, SLC10A7, SLC25A13, SLIT2, SOBP, SORBS2, SOX5, SOX6, SP5, SPATA17, SRBD1, ST18, STX18, TBC1D5, TCF4, TCF7L2, TENM2, TIAL1, TLE4, TOX, TOX3, TRPS1, TSHZ2, TSHZ3, TTC28, URM1, USH2A, VPS13B, ZBTB16, ZBTB20, ZEB2, ZFHX3, ZFHX4, ZFPM2, ZNF407, ZNF423, ZNF521, ZNF827
